Paper: PMC10255446
Source: Rummagene, which extracts columns of genes from supplementary tables. Genes are given as human symbols even where the study used another organism, and not in the table's order.

Column: nutrients-15-02437.nxml--Gene
Caption: and MUC2 (for LS174T cells), and occludin, claudin-1, claudin-2, and ZO-1 (for Caco-2 cells) (**Table 1**)  Primers used in this study for mRNA expression analysis using RT-qPCRGAPDHTFF3TLR2MUC2ZO-1OccludinClaudin-1Claudin-2
Genes (5): TFF3, MUC2, TJP1, TLR2, GAPDH
